Paper: PMC8009085
Source: Rummagene, which extracts columns of genes from supplementary tables. Genes are given as human symbols even where the study used another organism, and not in the table's order.

Column: NIHMS1654340-supplement-1654340_SuppTables.xlsx-Supplementary_Table_1-Supplementary_Table_1_Dataset_availability; NIHMS1654340-supplement-1654340_SuppTables.xlsx-Supplementary_Table_2-Supplementary_Table_2_Dataset_profiles; NIHMS1654340-supplement-1654340_SuppTables.xlsx-Supplementary_Table_3-Supplementary_Table_3_AgentBind_performance_with_DanQ_architecture; NIHMS1654340-supplement-1654340_SuppTables.xlsx-Supplementary_Table_4-Supplementary_Table_4_AgentBind_performance_with_DeepSEA_architecture; NIHMS1654340-supplement-1654340_SuppTables.xlsx-Supplementary_Table_5-Supplementary_Table_5_AgentBind_performance_under_different_treatments_to_core_motifs; and 3 more
Caption: active in GM12878 with ChIP-sequencing datasets available from ENCODE18 and motifs available from JASPAR19 (**Supplementary Tables 1**)
Genes (37): BHLHE40 CEBPB CTCF E2F4 EBF1 ELF1 ELK1 ETS1 FOS IRF4 JUND MAX MEF2A MEF2C MXI1 NFIC NFYA NFYB NRF1 PAX5 PBX3 POU2F2 REST RFX5 RUNX3 SP1 SRF STAT1 STAT3 TCF3 TF USF1 USF2 YY1 ZBTB33 ZEB1 ZNF143
